Paper: PMC10998071
Gene lists read by software from the paper's tables and supplementary files (Rummagene). Names were converted to human gene symbols, whatever the organism studied; row order is not kept.

Column: mmc2.xlsx-Table_S1-Unnamed_3
Genes (353): NXT1, CASP1, MAPK14, PRKCA, MAOB, MTNR1A, TEK, MAP2K3, GRK2, CYP19A1, ATR, AURKA, CDK1, KAT2B, CLK4, NR3C2, TYMP, HCAR2, CA7, PGR, MET, IGF1R, SLC6A4, F10, IL1B, PDE10A, MTNR1B, DYRK1B, SHBG, OPRM1, ADRA2B, JAK3, LYN, SIGMAR1, PLK1, NR1I3, RET, HSD11B2, EGFR, TNKS, CTSL, GRK3, DNMT3A, LRRK2, INSR, SERPINA6, FABP1, SQLE, GPR55, LTA4H, PARP3, AKR1C1, KCNJ11, BCHE, PIM2, RELA, CEL, CYP1B1, ARG1, CA6, CHRM1, MMP12, CRHR1, HTT, CDK2, TGM2, NFE2L2, PARP1, SIRT2, TGFBR1, EPHX1, PYGL, CCR1, KCNN1, ADORA3, BTK, NOS3, CREBBP, CES2, HMOX1, BRPF1, AHR, CDK4, PRSS1, CPT1A, TRPA1, NCOA2, NPEPPS, IDO1, MMP13, MAPK10, EPHB4, MPG, PLA2G2A, KIT, PIK3CD, TYK2, BCL2, OPRD1, MMP1, PRKCE, ABCB1, MTOR, CTSB, NAT1, CHEK1, TRPV1, CTSK, MAP4K4, AKR1B10, PTPN1, SCN9A, GSK3B, BRAF, NOS1, ADRA2C, ROCK2, CTSV, TTR, HSD11B1, CCR5, KCNN3, NR1H3, FLT3, MYC, MMP9, TNKS2, MYLK, PDE5A, PTPRC, PFKFB3, CA9, PRKCG, CASP3, RAPGEF4, METAP1, EPHB3, FGR, HSD17B2, NQO1, BACE2, CA2, APP, CA5B, ADAMTS5, BAX, ADH1C, TBXAS1, VCP, HSD17B3, FLT1, ABCG2, SELE, PTK2, CNR2, PIK3CA, CA5A, KCNH2, TOP1, NQO2, PRKX, GRK5, PLG, RPS6KB1, CA3, SLC22A12, CTRB1, PTGER3, AURKB, VCAM1, HCRTR1, HTR2B, PDE7B, CBR1, ADORA1, FYN, MAPK3, CCKBR, TLR9, NUAK1, PRKCH, SLC6A3, CA1, SLC16A1, GLO1, HSF1, AKR1B1, CYP1A1, RPS6KA5, AKR1C2, KCNN2, HSD17B1, ICAM1, CTSC, MIF, SRD5A2, MMP3, CYP11B2, KLKB1, ADORA2A, KCNK2, CA14, PTPN13, FLT4, MPO, PIM3, PTPN11, PDE11A, PDE3B, ACHE, CYP2A6, KCNA3, HSP90AA1, CPA1, HTR1A, MAP3K14, SLC6A2, PTPN2, LCK, PTPRS, TTL, JAK1, MGLL, ODC1, NTRK3, ADRA1A, PDE3A, MMP2, XDH, TLR4, MAPK8, CNR1, PTGS2, CYP51A1, CCR8, PTGS1, PABPC1, NPY5R, CTSH, NEK6, ELANE, PIM1, NAMPT, ADORA2B, PDGFRB, PDE4A, CTSF, CASP9, HTR7, TOP2A, MAPT, CHRM2, PTGES, BACE1, DRD2, ESR1, NCOA1, BRD4, RASGRP3, CDC7, PIK3CB, PDE2A, GBA1, MAOA, GRM4, CTSS, CFD, F2, SRD5A1, ESR2, ADH1A, USP10, GCK, TUBB1, FAAH, KDM4C, JAK2, CYP11B1, TRPM8, CTRC, MCL1, ERBB2, BRD9, NOX4, ABL1, APEX1, CHRM4, ALK, HTR6, TUBB3, DNAJA1, HCRTR2, AMY1A, KDR, AKR1A1, PDE7A, PKN1, AKR1C4, ALOX5, ADRA1D, GRM5, CES1, F3, SRC, AMPD3, SLC29A1, NPC1L1, CASP7, XPO1, CYP17A1, MMP8, CAPN1, MAPKAPK2, HTR2C, PARP2, IKBKB, NOS2, CYP1A2, TYR, CHRM3, GRK6, TERT, IDH1, NR3C1, DRD4, PIK3CG, CA4, CHRM5, PBK, TSPO, MAPK1, RB1, KDM4E, STAT3, PLAU, AMY2A, CA12, AR, ADRA2A, ABCC1, NR1I2, P2RX7, ALOX15, USP13, EDNRA, CA13, ESRRA, GPR35, FBP1, SYK, MAPK9, ALDH2, CXCR2

Column: mmc2.xlsx-Table_S2-Unnamed_1
Genes (2120): MASP2, REN, CACNB2, MET, HNF4A, FCGR2A, ARC, FAAH, IFT81, IL1A, CAMK2D, CYP17A1, ABCA7, NTMT1, NTNG1, SORL1, TMEM132D, ADA, USB1, CYP1A2, EIF2B5, IDO1, LRP2, HLA-C, MDGA2, CHMP2B, PRDM16, IL6, PON2, HTR3B, MAP2K2, S100B, CAMKMT, SLC25A24, GPC3, COQ2, CASP9, MT-ATP6, MSH2, AKT3, MILR1, LTBP1, CNOT3, TMEM107, ELN, NCDN, UBE2A, SOD2, NOS2, SLC7A6OS, TEF, NODAL, TRIM14, BCL7B, MMP7, TRIO, GLS2, POU1F1, EDC3, GDA, HIRA, CLCF1, LTB4R2, MAS1, ATG7, RORB, TBK1, OLIG1, CYP3A5, ATXN7L2, TRA2B, CYP3A4, TAF15, CAT, GABRA2, SHH, NPY5R, UBE4B, HBB, TBX2, CMYA5, RAB23, AKAP5, RGS4, P2RX7, CDC73, CRBN, SNCAIP, KDM6A, GM2A, GALR2, GH1, PRODH, ANK3, C9orf50, TSNAX, TRPV3, ERCC2, OTX2, RAB38, WASHC4, HES6, DIO3, SOST, MEN1, NOTCH3, CHRNA2, CASK, STAG2, PECAM1, CC2D1A, DRD4, NKPD1, BTBD16, SETD5, KCNMA1, CYTH1, PDYN, GJB6, CDCA7L, MC1R, CHGB, SLC6A11, SOX9, IRS2, PAX1, NUCB2, LY86, RPGRIP1, CNTNAP5, NPEPPS, RNF103, HTR3C, EED, LILRB2, REST, SCD, RPS6KA3, PIGU, ITGA11, SMC1A, ST3GAL3, OPA1, PAH, SMCHD1, NGFR, SETBP1, GRK3, SLC20A2, KCNN3, ANXA11, MUS81, CHRNA7, KDM5B, KCTD15, LTBP2, FOXH1, XBP1, IARS2, EYA1, INS, IQSEC1, ADRA2C, PTK2B, HSPA6, EPG5, MUTYH, ZIC2, DRD2, EDA, ALDH4A1, APLN, ATXN3, NEXMIF, AMH, CTNNB1, SLC17A6, IFT140, DPYD, CDON, LINS1, KCNQ2, CYCS, BGLAP, KISS1R, BSN, SRD5A3, GNAO1, APC, DPYSL5, HCRTR2, CTNNA3, TH, STK32C, CDKN2C, CHIT1, WHRN, SULT2A1, CDC42, DPYSL2, TBC1D24, PRKCZ, BRD4, TSR2, NSD1, TNIK, GNAS, DVL3, CYP19A1, CSF2RB, ACSS3, JUN, AHR, ECE2, IQSEC2, PLA2G4A, JRK, PF4, ICOSLG, MRE11, KAT8, KCNQ1, RPGRIP1L, PCDH17, VPS13A, EPHA4, TCTN2, MYCBP, JARID2, KNG1, PROM1, RNPC3, CELF4, SYNGAP1, DMRT3, TOMM40, CYP2E1, MICU3, GAPDH, CPB2, VARS1, MAP2, ITIH3, DVL1, TRAPPC9, MMP9, INHBB, PCARE, C3, ADCY8, ATP8B1, PIK3CD, MT-ND5, ITGAL, RAF1, SP4, PRICKLE1, PSEN2, QARS1, NDST3, HLA-DRB5, SLC18A3, PIWIL1, ERVW-1, FDFT1, CRY2, MAOA, ENO2, DNAJC5, PRRT1, IL3, RPS20, NCF1, IL10, OPRD1, NPPB, UBR7, PTPN22, SHC4, USH1C, ATP2A2, TSHR, MYBPC3, APOC1, ETFDH, SLC1A2, CHRNB4, ADGRV1, PRKD1, PEX13, ADGRG1, TFAP2A, SMIM30, CRLF1, CHRNA3, APOL4, BRDT, RGS10, TREM2, ANXA2, AZGP1, KCNQ3, FOLH1, CASZ1, CR2, VCAM1, SLC3A1, CAMK2A, NAA10, TAC3, USP46, GATA2, SPI1, MAD1L1, MBD5, GATAD2B, DPH1, GNS, PLA2G2A, SMARCD1, FSTL1, MYOD1, SLC39A13, DYNC2I1, LARP7, NTF3, SLC6A3, CALM2, TBCE, CILK1, USH2A, NRGN, ATXN7, ACO2, RETREG1, KMT2A, ANXA1, ACE, TSC2, AHDC1, SEPTIN9, FMR1, KMT2E, DYRK1A, SMOC1, CACNG2, RPRM, F3, NEK1, CHRNA4, ADAMTS16, SPR, HCRTR1, WAC, MKS1, TRANK1, EPHX2, NANS, PLCB3, GRIK4, SOD1, PRNP, CNOT1, TNIP3, KCNJ2, RBFOX3, TUBB, HARS1, LGALS2, CLRN1, SQOR, PTPRD, TYMP, EIF4G1, FOXL1, MED13, DIS3L2, HIVEP1, APOD, CYP2B6, IL18, IGF2, EXOC2, SCN8A, FLT4, XDH, BMPR1A, EDA2R, PIGG, NR1I2, DBH, FTL, FH, FGF12, SMG9, RASGEF1B, LOXL3, PNOC, CREB1, IFNG, GPR35, CD14, TNC, NVL, TTF2, COL12A1, ANKRD11, PLK2, GDNF, PAK1, TIMP1, ZBTB24, CAMK2B, CPT1B, MAPK1, GRID2, CHRNG, SCGB1A1, GABRB2, TRMT1, SLC30A6, HTR3D, GRK2, NOL4, CARS1, NAGA, HDC, PARP1, CASD1, DHCR24, AADAT, GSTM1, CBLN1, CD79A, PTH, TMEM161B, SLCO1C1, UFSP2, SLC30A4, ADRB3, HEXA, ITGAM, MDH1, CC2D2A, AVPR1B, BAZ1B, TREX1, KRTAP1-1, GPHN, CHI3L1, ZFPM2, PPP1R1B, SLIT3, JAK2, HOXA5, ADM, FMN1, CTSD, DIO2, SLC27A1, NLGN1, FUS, KYAT3, PTS, SLC39A14, KMT2C, LCN2, SLFN12L, GRID2IP, RBP4, LAPTM4A, MAP2K1, IL4, MYLIP, HSPG2, TNFRSF1A, MYC, PCDH1, PPARGC1A, ANKK1, SLC26A1, DCTN1, GHSR, NR1H3, COG2, RRM2B, ASXL1, DSEL, CRIPT, GABRE, PLA2G6, SLC30A5, KIF11, STX16, CCNF, SERPINA6, AP2S1, GLI1, MC2R, B3GLCT, IMPA1, NALF1, GHRL, MT-CO1, ITIH1, CCL20, PDE4D, TXN, ADRA2A, UST, DLL3, SEMA4A, WDFY4, LIFR, HMBS, AP1G1, DAO, TNNI3, SORT1, SLC6A4, FCGR2B, FADD, PTGDS, IFT88, NAT1, CCL22, SIRT1, CLN3, MTOR, CRHR1, LYSMD4, DBP, MTNR1B, IRAK1, TIMP2, CHRM3, GRN, METTL23, TYR, RIPPLY2, PTGS2, CDKN2B, SHANK2, SPOP, PRKAR2B, ATRIP, EHD3, SELE, GABRG2, CREM, IL1B, ADAMTS2, FEV, AARS2, PEA15, ARF1, ACHE, CACNA1C, ARHGEF3, TUSC3, SNAP29, H2AC18, CFH, TBR1, CXCL12, GAD1, ANKFY1, MEFV, MN1, AGO2, CHRM5, GRIK2, FLNB, PLCB4, FABP2, IGF2R, DNAJC30, TLR2, ANKRD27, AQP4, ZNF804A, PAK3, ZNF81, TRPS1, TGFA, ADCY7, ZNF34, PIN1, NTS, AK8, ELP4, APBB1, NRAS, SRSF6, NFKB1, LTA, FOXL2, MYCN, C4B, MAGI2, DRD1, GLA, CNR2, DGKI, CYB561D1, HUWE1, IGFBP2, DSCAM, POLG, CDC42BPB, CDH18, CCBE1, NDST1, TM2D3, CABP4, ABCC1, CD4, TP63, TBX19, CCDC32, GPC6, PAWR, IL20RB, PEX5, IRF5, ADAM10, RSPRY1, RPS10, PTCH1, ETS1, CNBP, RGS2, ARHGEF18, APAF1, GRM7, CHCHD2, SLC24A1, RGS19, SUMF1, HRH1, GABRA5, BRCA2, CSF1R, DPP10, NAGLU, GRM1, INSR, CAMK2N2, AVPR2, GBA1, IGF1R, MCHR1, RNASEH2C, LFNG, NLGN2, DYNC2H1, GRIA2, DKK1, SERPINA1, CDSN, DLG1, PIEZO2, DMTF1, MT-CO3, PREPL, STAT1, CAVIN2, MOG, FKBP6, FAN1, PDSS1, USP44, YWHAH, ADH1C, VWA5B2, MAPK11, PLTP, CPLX2, SLC33A1, STMN2, GPR50, PPARA, SLC1A4, RAB29, FGA, ABCG5, CPS1, PROP1, WNT2, C4A, PRL, UBQLN2, MTX2, FEM1B, GRIA4, F2, ZNF326, GRM4, MRAS, BDNF, KLHL7, CDKN1C, ZNF711, KREMEN1, OXTR, CRHBP, PPARG, TACR3, TENM4, GNRHR, EPM2A, OPRK1, PPBP, HLA-DQB1, TTR, SACM1L, BMP2, BUB3, MKLN1, IL1R1, ZNF33A, PTCHD1, LMNB1, MAOB, CCKAR, FGFR1, PROK2, CD38, HEPACAM, ADCY5, NR1D1, ENG, FN1, GNRH1, IFNB1, AGA, IL2RB, NTRK3, GLUL, DISP1, PPOX, CYP11B1, AGT, CBL, ADA2, TOGARAM2, MFSD8, ASPNAT, PMS1, RORA, BHLHE41, SKI, TMEM231, TRIP11, APOB, CHRNA5, FGF14, GABRR2, MAP1B, UCHL1, HMGB1, SZT2, RPS19, ADAMTS19, IL11, TAC1, RSRC1, MYH3, PRKCD, NKX2-5, PITX2, QKI, PEPD, EIF2AK3, CD36, TRHR, OPTN, RLIM, RUNX2, TRPC4, CCR2, CBS, NPAS2, ASMT, ADRB1, CLCN1, TAF1, NLRP12, FANCL, TSHB, PIGC, CDCA7, PARP15, CEP57, PEX12, BUD23, GRIN2A, KYNU, ARRB2, SATB2, GRIA3, CYP2D6, PRKAR1A, TBC1D7, FGF17, CHMP4B, IFT80, WNT10A, CASR, IL12A, ASAH1, NCS1, MYO7A, SST, HSPA9, PIGA, NEFL, HP1BP3, NPY, CDK10, ATP2A3, GRIK5, PICK1, ASXL3, NTRK2, TACR1, IRF1, SLC17A7, PDGFRB, TRIP12, SNCA, PGAP1, STAT4, PON3, PENK, TMEM216, HCRT, IL2RA, PRKACB, ARX, SGSM2, KCNS1, MECP2, SFPQ, OPRM1, ALG13, DMTN, RAD54L, MAPT, SCN1B, PTBP1, PIGL, SCN1A, AP2M1, RGS1, GPX1, SOX3, HSP90B1, SMARCE1, LPL, TOX2, HSPA1B, B3GAT3, RGL1, SEC24C, SLC19A1, MLH3, DHCR7, TBX4, LMAN2L, CAMP, UBE3B, METTL21A, USP9X, NDFIP2, PROKR2, MOBP, PDE5A, FRRS1L, RAI1, SLCO6A1, ADAM8, DTNBP1, CHAT, DDIT4, ACOX1, CES1, PEX19, HSD11B2, CACNA2D1, GALT, AFG1L, TNF, PLN, ABCB7, CRY1, SMC3, ERBB2, SLC24A2, NEIL1, ADGRG6, CDKN1B, DMRT1, SNAI2, HS2ST1, EPO, OPA3, RAD51, NLRP3, FGFR2, SLC1A3, TLR3, HRAS, MARCKS, GRIA1, UBE2L3, DPM1, RPS23, KRAS, CREBBP, FLII, GPR101, COL2A1, SYNJ1, PCSK1N, ADAMTSL2, LIPC, KCNH2, GRM5, SYN1, MED27, FOXG1, TSC1, DDX21, PLCE1, HTR2A, CX3CL1, MTNR1A, SOS1, RPS24, BICRA, GABRR1, POMT2, PREP, AGTR2, GRIK3, CTNND2, WASF1, IAPP, ZNF292, POGZ, DEFB1, PIK3C2A, DEPDC7, DOCK3, TTC5, RPL36A-HNRNPH2, CFAP410, MATR3, APOA1, HTR1B, KCNJ10, PIGQ, CTU2, BRCA1, VAPB, RPS17, ATP13A2, NRXN2, TSPAN7, GCG, RTN4, SLC30A1, NPC1, PDE9A, BMAL2, CPLANE1, GSR, CUL4B, ARMC5, CASP3, CP, SRSF7, ALG9, PFN1, SNX14, ATXN10, CYP2C9, MAMLD1, CDH2, SLC5A7, STAT3, NOS1AP, BICC1, GJA1, PLAUR, GTF2IRD2, GABRA6, UNC13A, MAF, LIG4, CNP, MMP10, MUSK, DRD3, RCL1, DUSP1, INA, PIGT, PALS1, GLB1, ABL1, AIMP1, SOD3, FOSB, POU2F1, AGTR1, WDR35, FOXD2, DUSP19, LEPR, APP, DGKG, ADORA2A, ARHGEF37, NPPC, SMARCA4, NFIX, MLH1, HLA-DRB1, MAN1B1, MCHR2, DDC, GDF1, LMBR1, DCANP1, LGI1, BLK, GPR39, LIPG, MCPH1, SEMA4D, CIB2, CD40LG, U2AF2, BCL2, SGK1, EHHADH, HCAR2, IL5, SLC52A1, CNTF, IL2, RET, PEX7, TGFBR2, ADGRA3, ACTA1, ALX4, HTR3E, MSH6, FBN1, RBFOX1, NOS3, SHANK3, RAB3GAP1, GATA1, SFN, PPP1R9B, EXTL3, GNAI3, MST1, CEP78, AMY1C, CRIPTO, PLCB1, NEGR1, GRIN2B, CAVIN3, MT-CO2, MDGA1, EDN1, RERE, PIK3R1, EZR, CAPN3, ABCF3, PCSK5, CCNH, CLN6, IRS1, KDF1, SETD1A, TPPP, HMGCR, SYT7, DEAF1, IL1R2, FAF1, MT-ND6, C19orf12, UGP2, LTBP3, PEX11B, PCBP2, TGIF1, EIF4H, PHF21A, GATA4, SGO2, CNKSR2, ADK, AGRN, CHRNB2, FRAS1, ANTXR1, PTPRR, PLAT, SLC30A3, ACTB, OXT, GFAP, SAT1, MYO10, COL6A3, EHMT1, ZC3H14, FKBP5, IL34, GRIK1, SOX5, MORC1, PANK2, DLL1, PIGN, COL18A1, RELN, COASY, PRKCE, TONSL, PEBP1, NPR2, HAT1, DUSP6, RPE65, RPS27A, ACSM1, CYP2C19, SCN9A, GABRA1, TOR1A, COLEC12, CXCL8, COL6A1, PDE11A, NR3C2, TBL2, OPRL1, CEP290, RAB39B, PYY, KCTD1, LUZP1, IYD, PARK7, HSD17B4, TWIST2, ACSL4, TBX1, GTF2I, CXCL5, SIGMAR1, ARRB1, GSN, IL17A, SQSTM1, TSPO, VANGL2, JMJD8, RECQL4, SLC6A15, GABRA4, NPM1, COMP, BDKRB1, EPCAM, CDH1, VCP, C5, EDARADD, ACP1, NMNAT1, SIX3, TNFSF10, AMACR, APOA4, CRYAB, DGKH, CTLA4, ATF2, PIAS1, RPP30, HDAC4, NLRP9, HLA-A, MAP3K8, GLUD2, NEB, CCL5, RAPGEF3, SERPINE1, DGUOK, NRXN1, MEGF8, SPTAN1, HTT, PCNT, KCNIP4, MBP, FTO, PSEN1, BMPER, PDGFB, GIGYF2, DCC, BCR, ERCC1, STIL, GABRB3, PTPRG, CALB1, CCL3, HTR1D, CDH23, IL33, CDH7, INPP5E, AVPR1A, ABCC9, CRKL, CDK1, CALML4, HNF1B, BLTP1, ZBTB20, AANAT, RREB1, GSK3B, TPH2, CHN2, MAPK3, OFD1, DICER1, KMO, WDR11, POLR1C, MTR, FA2H, VEGFA, PNO1, COL7A1, FCGR3A, VCAN, CYP21A2, SLC45A1, AIP, GNB3, TSTD1, TAAR1, CANX, THBS1, DNAJC13, THOC1, PON1, JPH3, ACTL6B, TFAP2B, EIF4B, IGF1, PRICKLE2, ABCB4, CCND1, SLC2A3, UCN, CLIP2, WFS1, GC, MED23, PER2, LHX3, ARHGEF6, SPP1, WWC1, CHRM2, ARID1A, DCX, PCDH19, GLI3, JAK1, SLC2A1, WWOX, PTPN11, EIF2B2, ALB, EFEMP2, NPAS3, KAT5, KISS1, HNRNPA2B1, HLA-B, CRP, PEX6, TGFB1, ADCY10, CANT1, PDE4B, TBX5, CREB5, FGF23, RNF123, IFNA2, HIF1A, IL1RN, PACRG, PUS7, IL15, WDR7, ACAN, DISC1, XPR1, IL7, PDE4A, ACE2, LIPN, B3GALT6, PSMD12, DAOA, PPP2R2B, GMIP, XYLT1, AKTIP, HSPA5, PTPN5, BCHE, GABRG3, SLC18A2, LMX1B, BANK1, CCK, PABPN1, ZSWIM6, TRPV1, FADS2, ARSL, KL, FBXW11, CCND2, TRPM3, ANKH, GABBR2, KDM4B, RPL11, SORCS3, CDH13, COL9A1, RFC2, DNMT1, REV3L, MEF2C, MAN2B1, CUX1, EDAR, DYNC1H1, INSL6, ABCC3, EP300, STAU2, KCNK2, MT-ND1, SLC17A5, MMP1, AKR1C3, GALR3, NCAM1, SEMA3E, HDAC8, DPF2, TRRAP, AR, CHRND, GLI2, TGFBR3, ATP1A1, CHCHD10, TRIM8, PGR, EPN1, SLC12A6, SRSF9, CDKN1A, GLE1, KNSTRN, NDUFS4, DUOXA2, HTR6, ETFA, ESPN, FERRY3, HMGA1, NLGN4X, DNAJB6, KCNT1, DLK1, ABCC8, HTR3A, CISD2, AKR1C4, MPO, ATXN1, OBSL1, TNFRSF1B, LRP8, ULK4, KMT2B, GNPAT, TARDBP, CRYAA, FRZB, PRDX1, INPPL1, FMN2, HACE1, ZMIZ1, UBE3C, LHX4, GCHFR, PTGS1, ABCA1, ROR2, RTN4R, MAP3K7, LBR, AP4E1, PTEN, SIN3A, SNTB1, L1CAM, HTR4, CST3, SP7, GRM8, PDLIM5, ARSG, HSPA4, MPZ, GRIN1, SORCS2, HELLS, TRH, NR3C1, PAX3, KIF5A, SPRY4, ACVRL1, ZEB2, IL18R1, PODXL, FGFR3, P2RX2, SYNE1, SLC25A37, SLC25A4, DIO1, PRSS12, PYCARD, RPL5, NUGGC, SLC6A2, B4GALT7, GCH1, COL1A1, ABCB11, ARVCF, PPM1A, C3orf70, TTC9B, TRIP13, ATF5, ARTN, ATP7B, MAG, ALDH6A1, UCN3, COLEC11, SMARCA2, FHIT, NSMF, DNMT3A, NRG1, ADAT3, SYPL2, GPR158, CHRNA1, FBXO31, PDE8A, SUFU, HNRNPA1, IL13, BUB1B, ENOX1, DCPS, SCARF2, APOL2, KIF1A, XK, HCFC1, HOMER1, WNT5A, PURA, TG, PDPN, TRPV4, PPT1, JMJD1C, ESR2, COMT, PHGDH, ZNF354C, GALNT17, ASIC3, DUOX2, ABCB1, MBOAT7, VWF, CLOCK, PAX6, PIK3R2, AMY1B, JAG1, RETN, MAX, CARTPT, GNAI2, DTX3L, RIF1, NLRP11, DEPDC5, MSTO1, AVP, TIA1, SATB1, PER3, TMEM270, VPS37D, PKDCC, FSCN1, FAT4, FASN, IDUA, NPC2, P4HTM, TANC2, TNK1, M6PR, TWNK, SLC38A8, SHROOM4, STX1A, LZTS1, HMCN1, RBMX, GATA6, GPD2, TF, HSPA1A, CEND1, CSTB, VIPR2, LRRK2, PDCD5, COG4, UBC, RAD21, BCL9, ADNP, FOXP2, ZNF41, NEFH, AGBL1, AGL, ZDHHC14, LRP1, NET1, CR1, GMPR, AKT1, TCTN3, PRMT7, GCK, OCRL, IGFBP1, HGF, ERBB4, ETFB, PTK2, ITGB1, UBE4A, GNAL, GLIS3, HTR7, STUB1, CRADD, LIMK1, ITPR1, CLCN4, KLF11, ADRB2, MED12L, CRH, FOXA2, MTHFR, DMPK, COL11A2, ABCA12, TPH1, RGS9BP, C9orf72, EIF3F, TIMELESS, PITX1, IFNAR1, NSUN2, NOTCH1, SLC6A9, TNIP2, NUP88, SYN2, IFT52, INTU, HTR2B, PPP3CB, CACNA1H, CALCA, SLC18A1, EZH2, TRAF6, TLR4, RAB3GAP2, ANK1, PER1, AGER, CSNK1E, TP53, POLI, GDF15, CLIP1, IRF8, KIF5C, ESCO2, PIK3CA, SRF, KCNH1, POLG2, ARID1B, CDKL5, MSH4, RAPSN, NCAN, PRKACA, GADL1, AMMECR1, KRT1, CPOX, GRIN2C, AIFM1, AKAP12, CSMD1, FAM20C, ADCYAP1, KCNAB2, GUSB, CSF3, EEF1A2, CNR1, ADORA1, CHD7, CD300LF, ADIPOQ, SPECC1L, BUB1, PMM2, TCF4, IFNA1, DNMT3B, SIM1, LRFN5, KAT6B, PDZD7, PINK1, NTNG2, LGALS3, MTHFD1, MANBA, CD96, FTH1, KCNJ5, NEUROD2, VDR, CORT, CNIH4, SOX11, ABHD6, NEDD4L, GHR, KMT2D, PLOD1, CPN1, COL6A2, TMEM94, NT5DC1, SON, DNASE1, CHST3, TMEM106B, PMS2, REEP5, TMPPE, CHEK2, NALCN, SIRT2, STH, TACR2, PRKN, GCLC, PTH1R, KCNJ11, HTR5A, STXBP1, GP1BB, MED25, HP, IL16, GALR1, ZCCHC14, COL1A2, KCNB1, ORM1, IL6ST, ATP5F1A, CCR5, NQO1, CDK4, RTL1, NDEL1, PLP1, TCF7L2, PIGP, ADCY3, CACNA1G, ALKBH8, CNTNAP2, SNCB, BMP4, TNFAIP3, MAPRE2, LEP, CPE, GTF2IRD1, FREM3, ST3GAL1, NIPBL, MLXIPL, PEX1, ADCY2, P4HA2, CLIC2, SCHIP1, TUBA4A, GNAT2, VPS13C, ATP1A2, NF1, CSGALNACT1, PRPH, OGG1, UCP3, AFG3L2, GRM2, CYB5D2, PDCD1, B3GALNT2, SEMA3A, SPAST, SYP, CYP1B1, CDH11, GABRD, AMPD2, S100A10, GRIP1, NEMF, ABCA13, GAL, DLGAP1, CACNA1A, FNDC5, PRKCG, SHBG, HYAL1, HS6ST1, TK2, MAPK14, FCGR3B, LRRC7, ATM, SNAI1, NR4A2, GRHL3, MAPK8, PARD3, CXCR4, DNA2, PARP9, ADH1B, BPNT1, MED13L, VAMP2, IL1RAPL1, HNMT, PPP2R5D, SLC12A2, PSMD9, PSAP, CTSF, TAAR6, RPS6KA2, TREM1, PIP4K2A, GHRH, HMOX1, IL1RAPL2, ID3, ARSB, NTF4, CUL7, METTL27, GABBR1, ICAM1, VRK2, GLT8D1, BMAL1, HESX1, SARS1, CYLD, SPTBN1, PAPPA, ALAD, TWIST1, TALDO1, SELP, CHD2, CHST8, SNAP25, LGSN, PEX10, PPP3CA, KCTD17, WDR26, CDK13, NLGN3, HES7, DMD, SERPINA3, CRHR2, KDM6B, PEX2, SPEN, PPM1F, SHOX, VGF, ESR1, GNE, CLU, TCF20, CIT, POU5F1B, GCLM, NDUFS6, FLNA, FAS, CEP85L, CCN2, RFPL4A, LHPP, POR, EDNRA, VPS35, SMARCB1, BRAF, NGF, PICALM, FGF9, NRN1, FOXP3, ARL3, ERBB3, NUDT12, NXN, SKIC3, SERPINA7, LYNX1, IRF6, NBN, DYNC2I2, ATRX, UFD1, RNF2, TECR, CCL2, CACNG5, CNTNAP1, NHLRC1, ZNF575, GAS1, CHL1, ADAR, VIM, MMP23B, GMNN, CDKN3, DTWD1, LONP1, KCNA1, ATXN2, PAM16, TNRC6B, PDE1A, ZZEF1, MIF, GRIN2D, PLCG2, SMPD4, PVALB, NOS1, FOXC1, ANG, NDUFV2, COL11A1, HECW2, HLA-DQA1, FZD2, HDAC6, PNLIP, GPT, FGF20, PIGY, PRKCB, SMAD4, IL6R, SLC26A2, POMC, SPATA13, MUC5AC, STAG3, NTN1, SLC1A1, IMPA2, MYT1L, PSAT1, GNB1L, CDK5, EPOR, DYNC2LI1, ATP1A3, CPT1A, AGPAT4, CCDC22, CHD8, HTRA2, ADCYAP1R1, CHGA, SDHA, ACTL6A, CRTC1, CPM, HCN1, BRAT1, MT-ND4, MUC4, SLC5A5, PLCG1, OR7D4, FIG4, FGF8, LCT, GNA11, SELL, FKBP4, FKRP, ESM1, MYO18B, ERF, TMEM67, NPY2R, OPN4, SLC39A4, IL33R, ACTG1, KIAA0586, HTR2C, GABRA3, GNPTAB, NUDT19, MADD, ATXN8, MMP2, NPSR1, ADRA1A, HSD11B1, GAD2, SLC30A8, DOCK6, TFRC, CYP27A1, HLA-DRA, MED12, ARSA, EXT2, TRPC5, ALDH2, VIP, TBP, DOK7, CTSA, MAP1LC3B, YWHAE, SCG2, PCLO, BMP7, DPP4, ARID2, MRPL14, VEGFC, BCL2A1, DLG4, NR1H4, SRSF4, DRD5, FMO3, POLE, GAP43, INPP1, ATP6V1B2, SH3PXD2B, WDFY3, PAX7, USH1G, METTL13, RASA1, RPL35A, IGFBP3, FRG1, PDE10A, RAPGEF4, PAX8, PCDH15, RYR1, NR1H2, FREM2, HTR1A, WASHC5, ALG3, FGF22, CLSTN2, HSPA1L, SMPD1, GPC4, SLITRK1, DAGLA, HNF1A, SLC35C1, EMP1, USP8, OPRPN, CAMK2G, EIF4E, SRA1, RIPK4, AMY1A, SLC6A1, EFNB1, KCNH5, MPV17, FLNC, APOE, GRM3, SRPX2, SCN2A, ESRRG, FOS, CSPP1, EGF, ITIH4, FTSJ1, SLC2A2, ITGA2, TPO, GABRB1, TYROBP, FADS1, FGF2, IFT74, DLG3, SGCE, ENPP1, PRSS50, PPM1B, GDAP2, DNAJC6, MESP2

Column: mmc2.xlsx-Table_S3-Unnamed_2
Genes (73): PTK2, CPT1A, ESR2, PTPN11, MMP1, PDGFRB, BCL2, INSR, CYP11B1, BRD4, FLT4, EDNRA, PRKCE, GRK2, AHR, HTR2C, PGR, MAPK8, DRD2, ABCB1, MYC, IGF1R, RET, PARP1, CDK4, AR, VCAM1, DNMT3A, CREBBP, BRAF, JAK2, CYP19A1, F2, TLR4, STAT3, GSK3B, GRM5, MTOR, HTT, CYP1A2, CCR5, NOS2, JAK1, SHBG, MAPK3, NR3C1, NR1H3, NTRK3, MMP9, ESR1, MAPK14, PIK3CA, APP, PTGS2, IDO1, ERBB2, CDK1, CYP1B1, MAPK1, CYP17A1, ABL1, NOS3, CNR1, PIK3CD, MET, IL1B, NAT1, MMP2, MAPT, CASP9, ICAM1, CASP3, HMOX1

Column: mmc2.xlsx-Table_S6-Unnamed_1
Genes (17): PIK3CA, PARP1, MTOR, BCL2, BRAF, MYC, DNMT3A, INSR, PIK3CD, CYP17A1, ABL1, GRM5, CASP9, PRKCE, CASP3, PTK2, CYP11B1
